Paper: PMC5629826
Gene lists read by software from the paper's tables and supplementary files (Rummagene). Names were converted to human gene symbols, whatever the organism studied; row order is not kept.

Column: nsx062.nxml--Gene; nsx062_supp_scan-16-483-file003.docx-0-Gene; nsx062_supp_scan-16-483-file003.docx-1-Gene; nsx062_supp_scan-16-483-file003.docx-3-Gene
Caption: et al., 2001; Gabriel et al., 2002, SNPs within a gene were highly correlated (**Table 1**)  Summary of dopamine and serotonin genes and regression analysisTHDDCVMAT2DAT1COMTMAOAMAOBDRD1DRD2DRD3TPH1TPH2SLC6A4HTR1EHTR2AHTR2BHTR2CHTR3AHTR3BHTR3CHTR4HTR5AHTR6HTR7HTRA1HTRA3
Genes (26): COMT, DDC, DRD1, DRD2, DRD3, HTR1E, HTR2A, HTR2B, HTR2C, HTR3A, HTR3B, HTR3C, HTR4, HTR5A, HTR6, HTR7, HTRA1, HTRA3, MAOA, MAOB, SLC18A2, SLC6A3, SLC6A4, TH, TPH1, TPH2

Column: nsx062_supp_scan-16-483-file003.docx-2-Gene
Caption: reported any history of psychiatric, neurological or cognitive disorders in the self-reported questionnaire (see **Supplementary data**)  Click here for additional data file
Genes (25): COMT, DDC, DRD1, DRD2, DRD3, HTR1E, HTR2A, HTR2B, HTR2C, HTR3A, HTR3B, HTR3C, HTR4, HTR5A, HTR6, HTR7, HTRA1, HTRA3, MAOA, MAOB, SLC6A3, SLC6A4, TH, TPH1, TPH2
